Paper: PMC12810015
Gene lists read by software from the paper's tables and supplementary files (Rummagene). Names were converted to human gene symbols, whatever the organism studied; row order is not kept.

Column: 40364_2025_888_MOESM6_ESM.xlsx-Table_S1-Unnamed_1
Genes (5): CD274, LGALS9, NECTIN3, PDCD1LG2, VSIR

Column: 40364_2025_888_MOESM6_ESM.xlsx-Table_S1-Unnamed_2
Genes (11): CD40, CD58, CD70, ICOSLG, SLAMF1, TNFSF14, TNFSF15, TNFSF18, TNFSF4, TNFSF8, TNFSF9

Column: 40364_2025_888_MOESM6_ESM.xlsx-Table_S1-Unnamed_3
Genes (10): BACH2, BANK1, BLK, BTLA, CD79A, CD79B, FCRL1, FCRL3, HVCN1, RALGPS2

Column: 40364_2025_888_MOESM6_ESM.xlsx-Table_S1-Unnamed_4
Genes (259): BMP1, BMP10, BMP15, BMP2, BMP2K, BMP3, BMP4, BMP5, BMP6, BMP7, BMP8A, BMP8B, BMPER, BMPR1A, BMPR1B, BMPR2, CCL1, CCL11, CCL13, CCL14, CCL15, CCL16, CCL17, CCL18, CCL19, CCL2, CCL20, CCL21, CCL22, CCL23, CCL24, CCL25, CCL26, CCL27, CCL28, CCL3, CCL3L1, CCL3L3, CCL4, CCL4L1, CCL5, CCL7, CCL8, CCR1, CCR10, CCR2, CCR3, CCR4, CCR5, CCR6, CCR7, CCR8, CCR9, CCRL2, CSF1, CSF1R, CSF2, CSF2RA, CSF2RB, CSF3, CSF3R, CX3CL1, CX3CR1, CXCL1, CXCL10, CXCL11, CXCL12, CXCL13, CXCL14, CXCL16, CXCL17, CXCL2, CXCL3, CXCL5, CXCL6, CXCL8, CXCL9, CXCR1, CXCR2, CXCR3, CXCR4, CXCR5, CXCR6, EPO, EPOR, HACL2, IFNA1, IFNA10, IFNA13, IFNA14, IFNA16, IFNA17, IFNA2, IFNA21, IFNA4, IFNA5, IFNA6, IFNA7, IFNA8, IFNAR1, IFNAR2, IFNB1, IFNE, IFNG, IFNGR1, IFNGR2, IFNK, IFNL1, IFNL2, IFNL3, IFNLR1, IFNW1, IL10, IL10RA, IL10RB, IL11, IL11RA, IL12A, IL12B, IL12RB1, IL12RB2, IL13, IL13RA1, IL13RA2, IL15, IL15RA, IL16, IL17A, IL17B, IL17C, IL17D, IL17F, IL17RA, IL17RB, IL17RC, IL17RD, IL17RE, IL17REL, IL18, IL18BP, IL18R1, IL18RAP, IL19, IL1A, IL1B, IL1R1, IL1R2, IL1RAP, IL1RAPL1, IL1RAPL2, IL1RN, IL2, IL20, IL20RA, IL20RB, IL21, IL21R, IL22, IL22RA1, IL22RA2, IL23A, IL23R, IL24, IL25, IL26, IL27, IL27RA, IL2RA, IL2RB, IL2RG, IL3, IL31, IL31RA, IL32, IL33, IL33R, IL34, IL36A, IL36B, IL36G, IL36R, IL36RN, IL37, IL38, IL3RA, IL4, IL4I1, IL4R, IL5, IL5RA, IL6, IL6R, IL6ST, IL7, IL7R, IL9, IL9R, ILDR1, ILDR2, ILF2, ILF3, ILK, ILKAP, NOCT, TGFA, TGFB1, TGFB1I1, TGFB2, TGFB3, TGFBI, TGFBR1, TGFBR2, TGFBR3, TGFBRAP1, TIPE1, TIPE2, TIPE3, TNF, TNFAIP1, TNFAIP2, TNFAIP3, TNFAIP6, TNFAIP8, TNFRSF10A, TNFRSF10B, TNFRSF10C, TNFRSF10D, TNFRSF11A, TNFRSF11B, TNFRSF12A, TNFRSF13B, TNFRSF13C, TNFRSF14, TNFRSF17, TNFRSF18, TNFRSF19, TNFRSF1A, TNFRSF1B, TNFRSF21, TNFRSF25, TNFRSF4, TNFRSF6B, TNFRSF8, TNFRSF9, TNFSF10, TNFSF11, TNFSF12, TNFSF12-TNFSF13, TNFSF13, TNFSF13B, TNFSF14, TNFSF15, TNFSF18, TNFSF4, TNFSF8, TNFSF9, TPO, XCL1, XCL2

Column: 40364_2025_888_MOESM6_ESM.xlsx-Table_S1-Unnamed_6
Genes (47): ADORA2A, BTLA, BTNL2, CD160, CD200, CD200R1, CD244, CD27, CD274, CD276, CD28, CD40, CD40LG, CD44, CD48, CD70, CD80, CD86, CTLA4, HAVCR2, HHLA2, ICOS, ICOSLG, IDO1, IDO2, KIR3DL1, LAG3, LAIR1, LGALS9, NRP1, PDCD1, PDCD1LG2, TIGIT, TMIGD2, TNFRSF14, TNFRSF18, TNFRSF25, TNFRSF4, TNFRSF8, TNFRSF9, TNFSF14, TNFSF15, TNFSF18, TNFSF4, TNFSF9, VSIR, VTCN1

Column: 40364_2025_888_MOESM6_ESM.xlsx-Table_S1-Unnamed_9
Genes (20): HFE, HLA-A, HLA-B, HLA-C, HLA-DMA, HLA-DMB, HLA-DOA, HLA-DOB, HLA-DPA1, HLA-DPB1, HLA-DQA1, HLA-DQA2, HLA-DQB1, HLA-DQB2, HLA-DRA, HLA-DRB1, HLA-DRB5, HLA-E, HLA-F, HLA-G

Column: 40364_2025_888_MOESM6_ESM.xlsx-Table_S1-Unnamed_11
Genes (15): CCL5, CD19, CD8B, CXCL10, CXCL13, CXCL9, GNLY, GZMB, IFNG, IL12A, IL12B, IRF1, PRF1, STAT1, TBX21

Column: 40364_2025_888_MOESM6_ESM.xlsx-Table_S1-Unnamed_12
Genes (9): CD68, CLEC5A, CYBB, FUCA1, GPNMB, HS3ST2, LGMN, MMP9, TM4SF19
